Paper: PMC11330984 (part 1 of 2)
Gene lists read by software from the paper's tables and supplementary files (Rummagene). Names were converted to human gene symbols, whatever the organism studied; row order is not kept.

Column: 41467_2024_51229_MOESM4_ESM.xlsx-table_B-GeneSymbol
Genes (1950): AAK1, ABCC9, ABHD4, ABL1, ABL2, ACE, ACE2, ACP1, ACP2, ACP3, ACP5, ACP6, ACR, ACVR1, ACVR1B, ACVR1C, ACVR2B, ACVRL1, ACY1, ADAM10, ADAM11, ADAM12, ADAM15, ADAM17, ADAM18, ADAM19, ADAM2, ADAM21, ADAM22, ADAM23, ADAM28, ADAM29, ADAM30, ADAM32, ADAM33, ADAM7, ADAM8, ADAM9, ADAMDEC1, ADAMTS1, ADAMTS10, ADAMTS12, ADAMTS15, ADAMTS18, ADAMTS19, ADAMTS2, ADAMTS20, ADAMTS4, ADAMTS5, ADAMTS7, ADAMTS8, ADCK1, ADCK2, ADCK5, ADCYAP1R1, ADGRA2, ADGRB1, ADGRB2, ADGRB3, ADGRE1, ADGRF1, ADGRG1, ADGRG2, ADGRG3, ADGRG7, ADGRL1, ADGRL2, ADGRL3, ADGRL4, ADK, ADORA1, ADORA2A, ADORA2B, ADORA3, ADRA1A, ADRA1B, ADRA1D, ADRA2A, ADRA2B, ADRA2C, ADRB1, ADRB2, ADRB3, AEBP1, AFG3L2, AGTPBP1, AGTR1, AGTR2, AGTRAP, AIRE, AK1, AK2, AK5, AKT1, AKT2, AKT3, ALDH18A1, ALK, AMFR, AMHR2, ANAPC11, ANKRD9, ANPEP, ANXA7, APEH, APLNR, APTX, AQP11, AQP3, AQP7, ARAF, ARHGEF10, ARIH1, ARIH2, ASB1, ASB10, ASB11, ASB12, ASB13, ASB14, ASB15, ASB16, ASB17, ASB18, ASB2, ASB3, ASB4, ASB5, ASB6, ASB7, ASB8, ASB9, ASIC1, ASIC2, ASIC3, ASIC4, ASIC5, ATG4C, ATM, ATP1A1, AURKB, AVEN, AVPR1A, AVPR1B, AVPR2, AXL, BACE1, BACE2, BAIAP2, BAP1, BARD1, BAZ1B, BCKDK, BCR, BDKRB1, BDKRB2, BFAR, BIRC2, BIRC3, BIRC6, BLK, BLMH, BMP1, BMP2K, BMPR1A, BMPR1B, BMPR2, BMX, BPGM, BPNT1, BRAF, BRAP, BRCA1, BRD2, BRD3, BRD4, BRDT, BRPF1, BRS3, BRSK1, BRSK2, BSND, BTK, BTRC, BUB1, BUB1B, C1R, C1RL, C1S, C2, C3, C3AR1, C5AR2, CACNA1A, CACNA1B, CACNA1C, CACNA1D, CACNA1E, CACNA1F, CACNA1G, CACNA1H, CACNA1S, CACNA2D1, CACNA2D2, CACNA2D3, CACNB1, CACNB2, CACNB3, CACNB4, CACNG1, CACNG2, CACNG3, CACNG4, CACNG5, CACNG6, CACNG7, CACNG8, CALCR, CALCRL, CAMK1, CAMK1D, CAMK1G, CAMK2A, CAMK2B, CAMK2D, CAMK2G, CAMK4, CAMKK1, CAMKK2, CAPN1, CAPN10, CAPN12, CAPN2, CAPN3, CAPN5, CAPN6, CAPN7, CAPN8, CAPN9, CAPNS1, CARD11, CASK, CASP1, CASP12, CASP14, CASP2, CASP3, CASP6, CASP7, CASP8, CASP9, CAST, CATSPER1, CATSPER2, CATSPER3, CATSPER4, CBL, CBLB, CBLC, CBLL1, CCKAR, CCKBR, CCNF, CCR1, CCR2, CCR3, CCR4, CCR5, CCR6, CCR7, CCR8, CCR9, CCRL2, CCT2, CDADC1, CDC14A, CDC14B, CDC25A, CDC25B, CDC25C, CDC34, CDC42BPB, CDC7, CDK10, CDK13, CDK14, CDK16, CDK17, CDK18, CDK2, CDK20, CDK4, CDK5, CDK5R1, CDK6, CDK7, CDK8, CDK9, CDKL1, CDKL2, CDKL3, CELA1, CELSR1, CELSR2, CELSR3, CERK, CERT1, CFD, CFI, CFTR, CHD4, CHEK1, CHEK2, CHFR, CHKA, CHKB, CHRM1, CHRM2, CHRM3, CHRM4, CHRM5, CHRNA1, CHRNA2, CHRNA3, CHRNA4, CHRNA5, CHRNA6, CHRNA7, CHRNA9, CHRNB1, CHRNB2, CHRNB3, CHRNB4, CHRND, CHRNE, CHRNG, CHUK, CIB2, CILK1, CILP, CISH, CIT, CKB, CKM, CKMT2, CKS1B, CKS2, CLCA1, CLCA2, CLCA4, CLCC1, CLCN1, CLCN2, CLCN3, CLCN5, CLCN6, CLCN7, CLCNKA, CLCNKB, CLGN, CLIC1, CLIC3, CLIC4, CLIC5, CLIC6, CLK2, CLK3, CLK4, CLNS1A, CLPP, CLPX, CMAS, CMKLR1, CMKLR2, CNDP1, CNDP2, CNGA1, CNGA2, CNGA3, CNGA4, CNGB3, CNOT4, CNR1, CNR2, COASY, COQ8A, COQ8B, CORIN, CPA1, CPA3, CPA4, CPA5, CPB1, CPB2, CPD, CPE, CPN1, CPNE3, CPQ, CPT1B, CPVL, CPXM1, CPXM2, CPZ, CRCP, CRHR1, CRHR2, CRIM1, CRKL, CRY1, CSF1R, CSK, CSNK1A1, CSNK1D, CSNK1E, CSNK1G1, CSNK1G2, CSNK1G3, CSNK2A1, CSNK2A2, CSNK2B, CTDNEP1, CTDP1, CTDSP1, CTDSP2, CTRB1, CTRC, CTRL, CTSB, CTSC, CTSD, CTSE, CTSF, CTSG, CTSH, CTSK, CTSL, CTSO, CTSS, CTSW, CTSZ, CUL1, CUL2, CUL3, CUL4A, CUL4B, CUL5, CUL7, CX3CR1, CXCR2, CXCR3, CXCR4, CXCR5, CXCR6, CXXC1, CYLD, CYSLTR1, CYSLTR2, DAPK1, DAPK2, DAPK3, DCK, DDR1, DDR2, DGKA, DGKB, DGKE, DGKG, DGKQ, DGKZ, DGUOK, DHH, DLG1, DLGAP5, DNPEP, DOT1L, DPEP1, DPEP2, DPEP3, DPF2, DPF3, DPP3, DPP4, DPP6, DPP7, DPP8, DPP9, DRD1, DRD2, DRD3, DRD4, DRD5, DTX1, DTX2, DTX3, DTX4, DTYMK, DUSP1, DUSP10, DUSP11, DUSP12, DUSP14, DUSP15, DUSP16, DUSP18, DUSP19, DUSP2, DUSP22, DUSP23, DUSP3, DUSP4, DUSP6, DUSP7, DUSP8, DUSP9, DYRK1A, DYRK1B, DYRK3, DYRK4, ECE1, ECE2, ECEL1, EDNRA, EDNRB, EEA1, EEF2K, EFNA2, EFNA3, EFNA4, EFNA5, EFNB3, EGFR, EIF2AK1, EIF2AK3, EIF2AK4, ELOVL4, ELP1, ENC1, ENPEP, ENTPD3, EPHA1, EPHA2, EPHA3, EPHA4, EPHA5, EPHA6, EPHA7, EPHA8, EPHB1, EPHB2, EPHB3, EPHB4, EPHB6, EPHX1, EPHX2, EPM2A, EPS8, ERBB2, ERBB3, ERBB4, ERCC3, ERF, ERN1, ERN2, ETNK2, EXOSC10, EYA1, EYA2, EYA3, EYA4, F10, F11, F12, F2, F2R, F2RL1, F2RL2, F2RL3, F5, F7, F8, F9, FAP, FASTK, FBH1, FBP1, FBP2, FBXL12, FBXL13, FBXL14, FBXL18, FBXL2, FBXL20, FBXL4, FBXL5, FBXL6, FBXL8, FBXO11, FBXO16, FBXO17, FBXO2, FBXO21, FBXO22, FBXO25, FBXO3, FBXO30, FBXO32, FBXO33, FBXO34, FBXO36, FBXO38, FBXO4, FBXO40, FBXO46, FBXO5, FBXO7, FBXO8, FBXO9, FBXW2, FBXW4, FBXW5, FBXW7, FBXW9, FCSK, FES, FFAR4, FGFR1, FGFR2, FGFR3, FGFR4, FGL2, FGR, FKBP1A, FKBP1B, FLT1, FLT3, FLT4, FN3K, FOLH1, FPR1, FRK, FSHR, FURIN, FXYD1, FXYD2, FXYD3, FXYD4, FXYD5, FXYD6, FXYD7, FYN, FZD1, FZD10, FZD2, FZD3, FZD4, FZD5, FZD6, FZD7, FZD8, FZD9, G6PC1, G6PC2, G6PC3, GABBR1, GABRA1, GABRA2, GABRA3, GABRA4, GABRA5, GABRA6, GABRB1, GABRB2, GABRB3, GABRD, GABRE, GABRG1, GABRG2, GABRG3, GABRP, GABRQ, GABRR1, GABRR2, GAK, GALK1, GALK2, GALR1, GALR2, GALR3, GAR1, GCGR, GCK, GGH, GHRHR, GHSR, GK2, GLP1R, GLP2R, GLRA1, GLRA2, GLRA3, GLRB, GNB3, GNE, GNRHR, GOLGA5, GP1BA, GP1BB, GPBAR1, GPM6A, GPR108, GPR119, GPR12, GPR132, GPR135, GPR141, GPR142, GPR143, GPR151, GPR155, GPR156, GPR160, GPR18, GPR19, GPR20, GPR21, GPR22, GPR26, GPR27, GPR3, GPR33, GPR34, GPR35, GPR37, GPR37L1, GPR4, GPR45, GPR50, GPR6, GPR61, GPR63, GPR65, GPR68, GPR75, GPR82, GPR83, GPR84, GPR85, GPR87, GPR88, GPRC5B, GPRC5C, GPRC5D, GPRC6A, GRIA1, GRIA2, GRIA3, GRIA4, GRID1, GRID2, GRIK1, GRIK2, GRIK3, GRIK4, GRIK5, GRIN1, GRIN2A, GRIN2B, GRIN2C, GRIN2D, GRIN3A, GRIN3B, GRINA, GRK1, GRK2, GRK3, GRM1, GRM3, GRM5, GRM6, GRM7, GRM8, GRPR, GSK3B, GUCY2C, GUCY2F, GUK1, GZMA, GZMB, GZMK, GZMM, HABP2, HACD1, HACD2, HASPIN, HAVCR2, HCAR1, HCK, HCN1, HCN2, HCN3, HCRTR1, HCRTR2, HECTD1, HECTD2, HERC2, HERC3, HGFAC, HIPK1, HIPK2, HIPK3, HK1, HK2, HK3, HM13, HP, HPN, HR, HRC, HRH1, HRH2, HRH3, HRH4, HSPA14, HSPB8, HTR1A, HTR1B, HTR1D, HTR1F, HTR2A, HTR2B, HTR2C, HTR3A, HTR3B, HTR4, HTR5A, HTR6, HTR7, HTRA2, HUNK, HUS1, IDE, IGBP1, IGF1R, IGF2R, IKBKB, IKBKE, IKBKG, ILK, IMMP2L, IMPA1, IMPA2, INPP1, INPP4A, INPP4B, INPP5A, INPP5B, INPP5D, INPP5E, INPP5F, INPPL1, INSR, INSRR, IP6K1, IRAK1, IRAK2, IRAK3, IRAK4, IRF2BP1, ISL1, ITCH, ITK, ITPK1, ITPKA, ITPKB, ITPKC, ITPR1, ITPR2, JADE1, JADE2, JADE3, JAK1, JAK2, JAK3, KCNA1, KCNA2, KCNA3, KCNA4, KCNA5, KCNA6, KCNA7, KCNAB1, KCNAB2, KCNAB3, KCNB1, KCNC1, KCNC3, KCNC4, KCND1, KCND2, KCND3, KCNE1, KCNE2, KCNE3, KCNE4, KCNE5, KCNF1, KCNG3, KCNG4, KCNH1, KCNH2, KCNH3, KCNH7, KCNH8, KCNIP1, KCNIP2, KCNIP4, KCNJ1, KCNJ10, KCNJ11, KCNJ12, KCNJ14, KCNJ15, KCNJ16, KCNJ2, KCNJ3, KCNJ4, KCNJ5, KCNJ6, KCNJ8, KCNJ9, KCNK1, KCNK12, KCNK13, KCNK2, KCNK3, KCNK4, KCNK5, KCNK6, KCNMA1, KCNMB1, KCNMB2, KCNMB4, KCNN1, KCNN2, KCNN3, KCNN4, KCNQ1, KCNQ2, KCNQ3, KCNQ4, KCNQ5, KCNS1, KCNS2, KCNS3, KCNV1, KCNV2, KCTD10, KCTD12, KCTD13, KCTD15, KCTD2, KCTD3, KCTD4, KCTD5, KCTD6, KCTD7, KDM1B, KDM5B, KDM5C, KDM5D, KDR, KEL, KHK, KIT, KLK14, KLK15, KLK4, KLK6, KLK7, KLKB1, LANCL1, LANCL2, LAP3, LATS1, LATS2, LCK, LCMT2, LGMN, LGR6, LHCGR, LIMK1, LMBR1, LMLN, LMTK1, LMX1B, LNPEP, LNX1, LNX2, LPIN1, LPIN2, LPIN3, LPXN, LRRK1, LRSAM1, LTA4H, LTB4R, LTB4R2, LTF, LTK, LYN, MAK, MALT1, MAP2K1, MAP2K2, MAP2K3, MAP2K4, MAP2K5, MAP2K6, MAP2K7, MAP3K1, MAP3K10, MAP3K11, MAP3K12, MAP3K13, MAP3K14, MAP3K2, MAP3K3, MAP3K4, MAP3K5, MAP3K6, MAP3K7, MAP3K9, MAP4K1, MAP4K2, MAP4K4, MAP4K5, MAPK1, MAPK10, MAPK11, MAPK12, MAPK13, MAPK14, MAPK3, MAPK4, MAPK6, MAPK7, MAPK8, MAPK9, MAPKAPK2, MAPKAPK5, MARK1, MARK2, MARK3, MARK4, MAS1, MASP1, MASP2, MAST2, MASTL, MATK, MBTPS1, MC1R, MC2R, MC3R, MC4R, MC5R, MCHR1, MCOLN1, MCOLN2, MCOLN3, MDM2, MDM4, MEFV, MELK, MEP1A, MEP1B, MERTK, MEST, MET, METAP1, METAP2, MGRN1, MIB1, MID1, MID2, MINPP1, MIPEP, MKNK1, MKNK2, MKRN1, MKRN2, MKRN3, MLC1, MLLT10, MLLT6, MME, MMP10, MMP11, MMP12, MMP13, MMP14, MMP15, MMP16, MMP17, MMP19, MMP2, MMP20, MMP21, MMP24, MMP25, MMP28, MMP3, MMP7, MMP8, MMP9, MNAT1, MOS, MPP1, MPP2, MPP3, MPP4, MRGPRD, MRGPRE, MRGPRF, MRGPRG, MS4A2, MST1R, MTF2, MTM1, MTMR1, MTMR2, MTMR3, MTMR4, MTMR6, MTMR7, MTMR9, MTNR1A, MTNR1B, MTOR, MUC5B, MUSK, MVK, MYLIP, MYLK, MYO7B, NAALAD2, NAGK, NAPSA, NCK1, NCK2, NCSTN, NDRG1, NEDD4L, NEK1, NEK11, NEK2, NEK3, NEK4, NEK6, NEK7, NEK8, NEK9, NEURL1, NEURL3, NHLRC1, NISCH, NLK, NLN, NMBR, NME1, NME2, NME3, NME4, NME5, NME6, NME7, NME8, NMUR1, NMUR2, NOX1, NPEPL1, NPR1, NPR2, NPR3, NPY1R, NPY2R, NPY5R, NRDC, NRK, NRP2, NSD1, NSD2, NT5C, NT5C1B, NT5C2, NT5C3A, NT5E, NT5M, NTRK1, NTRK2, NTRK3, NTSR2, NUDT1, NUDT11, NUDT12, NUDT14, NUDT15, NUDT2, NUDT3, NUDT4, NUDT5, NUDT9, OGFR, OIT3, OMG, OPN1MW, OPN1SW, OPN3, OPN4, OPN5, OPRD1, OPRK1, OSGEP, OSGEPL1, OTUD7B, OXTR, P2RX1, P2RX2, P2RX3, P2RX4, P2RX5, P2RX6, P2RX7, P2RY1, P2RY10, P2RY12, P2RY2, P2RY4, P2RY6, PACSIN1, PAK1, PAK2, PAK3, PAK4, PAK5, PAK6, PALS1, PAN2, PANK1, PANK2, PANK3, PANK4, PAPPA, PAPSS1, PAPSS2, PASK, PBK, PCGF1, PCGF2, PCK1, PCSK1, PCSK2, PCSK4, PCSK7, PCSK9, PDC, PDGFRA, PDGFRB, PDGFRL, PDK2, PDK3, PDK4, PDPK1, PDXK, PDZRN3, PEG3, PEX2, PFKFB1, PFKFB2, PFKFB3, PFKL, PFKM, PFKP, PGAM1, PGAM2, PGC, PGK1, PGK2, PHEX, PHF1, PHF10, PHF11, PHF12, PHF13, PHF2, PHF3, PHF5A, PHF6, PHF7, PHF8, PHKA1, PHKA2, PHKB, PHKG2, PHPT1, PI4K2A, PI4K2B, PI4KB, PIGK, PIK3C2A, PIK3C2G, PIK3C3, PIK3CA, PIK3CB, PIK3CD, PIK3CG, PIK3R2, PIK3R3, PIK3R4, PIKFYVE, PIM1, PIM2, PIM3, PINK1, PIP4K2B, PIP4K2C, PIP5K1B, PIP5K1C, PIP5KL1, PITRM1, PJA1, PJA2, PKD1L2, PKD1L3, PKD2, PKD2L2, PKDREJ, PKLR, PKM, PKN1, PKN2, PKN3, PLAT, PLAU, PLG, PLK1, PLK2, PLK3, PLK4, PLPP1, PLPP2, PLPP3, PML, PMVK, PNCK, PNKP, PODXL, PON1, PON2, PON3, PPARD, PPARG, PPEF2, PPFIA1, PPFIBP2, PPIL2, PPM1A, PPM1B, PPM1D, PPM1F, PPM1G, PPM1L, PPP1CA, PPP1CB, PPP1CC, PPP1R12A, PPP1R12C, PPP1R13B, PPP1R14B, PPP1R15B, PPP1R16B, PPP1R1A, PPP1R1B, PPP1R2, PPP1R3A, PPP1R3C, PPP1R7, PPP2CA, PPP2CB, PPP2R1A, PPP2R2A, PPP2R2D, PPP2R5A, PPP2R5B, PPP2R5C, PPP2R5D, PPP2R5E, PPP3CA, PPP3CB, PPP3CC, PPP3R1, PPP3R2, PPP4C, PPP4R1, PPP5C, PPP6C, PREP, PRICKLE1, PRKAA2, PRKAB1, PRKAB2, PRKACA, PRKACB, PRKAG1, PRKAG3, PRKAR1A, PRKAR1B, PRKAR2A, PRKAR2B, PRKCA, PRKCD, PRKCE, PRKCH, PRKCI, PRKCQ, PRKCSH, PRKCZ, PRKD3, PRKDC, PRKG1, PRKG2, PRKN, PRKX, PRLHR, PROC, PROKR1, PROKR2, PROZ, PRP4K, PRPS1, PRPS2, PRSS12, PRSS16, PRSS2, PRSS21, PRSS22, PRSS33, PRSS50, PRSS8, PRTN3, PSEN1, PSEN2, PSMA1, PSMA2, PSMA3, PSMA4, PSMA5, PSMA6, PSMA7, PSMB1, PSMB10, PSMB2, PSMB3, PSMB4, PSMB5, PSMB6, PSMB7, PSMB8, PSMB9, PSMC1, PSMC2, PSMC4, PSMC6, PSMD13, PSMD14, PSME2, PSME3, PSPH, PTAFR, PTEN, PTER, PTGDR, PTGDR2, PTGER1, PTGER2, PTGER3, PTGER4, PTGFR, PTGIR, PTK2, PTK2B, PTK6, PTK7, PTP4A1, PTP4A2, PTP4A3, PTPA, PTPN1, PTPN11, PTPN12, PTPN13, PTPN14, PTPN18, PTPN2, PTPN20, PTPN21, PTPN22, PTPN23, PTPN4, PTPN5, PTPN9, PTPRA, PTPRB, PTPRC, PTPRD, PTPRE, PTPRF, PTPRG, PTPRJ, PTPRK, PTPRM, PTPRN, PTPRN2, PTPRO, PTPRR, PTPRS, PTPRT, PTPRU, PTPRZ1, PXK, QRFPR, RAB40B, RAB40C, RAD18, RAF1, RAG1, RAPSN, RBKS, RBP3, RBX1, RCE1, RCHY1, RELN, RET, RFK, RGR, RHAG, RHBDL1, RHO, RING1, RIOK1, RIOK2, RIOK3, RIPK1, RIPK2, RIPK3, RLIM, RNASEL, RNF10, RNF103, RNF11, RNF111, RNF121, RNF123, RNF125, RNF126, RNF128, RNF13, RNF130, RNF133, RNF138, RNF14, RNF141, RNF149, RNF150, RNF166, RNF17, RNF2, RNF20, RNF216, RNF24, RNF25, RNF26, RNF31, RNF32, RNF34, RNF38, RNF4, RNF40, RNF41, RNF44, RNF5, RNF7, RNF8, RNGTT, RNPEP, RNPEPL1, ROCK1, ROCK2, ROR1, ROR2, ROS1, RPS6KA1, RPS6KA2, RPS6KA3, RPS6KA4, RPS6KA5, RPS6KA6, RPS6KB1, RPS6KB2, RPS6KL1, RRH, RUFY1, RXFP2, RXFP4, RYK, RYR1, RYR2, RYR3, S1PR4, SACM1L, SBF1, SCEL, SCN10A, SCN11A, SCN1B, SCN3A, SCN3B, SCN4A, SCN5A, SCN7A, SCN8A, SCNN1A, SCNN1B, SCNN1G, SCPEP1, SCTR, SCYL1, SEC11A, SENP1, SENP2, SENP3, SENP5, SENP6, SENP8, SEPHS1, SEPHS2, SET, SGK1, SGK2, SGK3, SGPP1, SH3RF2, SHH, SHPRH, SIAH2, SIGMAR1, SIK2, SKP2, SLC1A4, SLC26A7, SLC26A8, SLC4A11, SLC9A1, SMO, SNAP25, SNRK, SOCS1, SOCS2, SOCS3, SOCS4, SOCS5, SOCS6, SOCS7, SORCS2, SORCS3, SORT1, SPAG5, SPG7, SPHK1, SPHK2, SPSB2, SRC, SRMS, SRP72, SRPK1, SRPK2, SRPK3, SSH2, SSH3, SSTR1, SSTR2, SSTR3, SSTR4, ST14, STAMBP, STC1, STK10, STK11, STK16, STK17B, STK24, STK25, STK3, STK31, STK32A, STK32B, STK32C, STK38, STK38L, STK39, STK4, STUB1, STYX, SUCNR1, SYK, SYNJ2, SYTL3, SYTL4, TAAR1, TACR1, TACR2, TACR3, TBK1, TBL3, TBXA2R, TEC, TEK, TENM1, TESK1, TESK2, TEX14, TGFBR1, TGFBR2, TGFBR3, THOP1, TIE1, TINAG, TJP2, TK1, TK2, TLE2, TLK1, TLK2, TLL2, TMEM37, TMPRSS15, TMPRSS2, TMPRSS3, TMPRSS4, TMPRSS5, TMPRSS6, TNFAIP1, TNFAIP3, TNFRSF25, TNK1, TNK2, TOMM40, TOPORS, TOR1A, TPCN1, TPCN2, TPK1, TPP2, TPSG1, TPTE, TRAF2, TRAF3, TRAF4, TRAF5, TRAF6, TRAF7, TRAIP, TRHDE, TRHR, TRIB1, TRIB2, TRIM10, TRIM11, TRIM13, TRIM14, TRIM15, TRIM17, TRIM2, TRIM21, TRIM23, TRIM24, TRIM25, TRIM26, TRIM27, TRIM28, TRIM29, TRIM3, TRIM32, TRIM33, TRIM34, TRIM35, TRIM36, TRIM37, TRIM39, TRIM41, TRIM42, TRIM45, TRIM46, TRIM47, TRIM50, TRIM6, TRIM60, TRIM7, TRIM8, TRPC1, TRPC3, TRPC4, TRPC5, TRPC6, TRPC7, TRPM1, TRPM2, TRPM4, TRPM5, TRPM6, TRPM7, TRPM8, TRPV2, TRPV3, TRPV4, TRPV5, TRPV6, TSG101, TSHR, TSKS, TSSK6, TTC3, TTK, TTN, TTYH1, TTYH2, TUB, TUBGCP2, TULP1, TULP4, TXK, TYK2, TYRO3, UBA7, UBE2A, UBE2B, UBE2C, UBE2D1, UBE2D2, UBE2D3, UBE2E1, UBE2E2, UBE2E3, UBE2G1, UBE2G2, UBE2H, UBE2I, UBE2J1, UBE2J2, UBE2L3, UBE2L6, UBE2M, UBE2N, UBE2R2, UBE2S, UBE2V1, UBE2V2, UBE3A, UBE3B, UBE3C, UBE4A, UBE4B, UBR1, UCHL1, UCHL3, UCHL5, UFD1, UHMK1, UHRF1, UHRF2, ULK1, ULK2, USP1, USP10, USP11, USP12, USP14, USP15, USP16, USP18, USP2, USP20, USP21, USP22, USP25, USP26, USP28, USP29, USP3, USP30, USP32, USP33, USP36, USP38, USP39, USP4, USP40, USP43, USP47, USP5, USP54, USP7, USP8, USP9X, USP9Y, UTS2R, VDAC1, VDAC2, VDAC3, VIPR1, VIPR2, VN1R1, VPS11, VPS18, VPS41, VRK1, VRK2, VRK3, WBP11, WDR31, WEE1, WHR1, WNK1, WSB1, WSB2, XCR1, XPNPEP1, XPNPEP2, XPR1, YME1L1, ZAP70, ZDHHC3, ZFYVE9, ZMPSTE24, ZMYND11, ZNRF2, ZNRF4, ZSWIM2

Column: 41467_2024_51229_MOESM6_ESM.xlsx-DDR_genes-ID_ENSEMBL; 41467_2024_51229_MOESM6_ESM.xlsx-DDR_genes-ID_SYMBOL
Genes (211): ABRAXAS1, ALKBH2, ALKBH3, APEX1, APEX2, APLF, APTX, ATM, ATR, ATRIP, ATRX, BARD1, BLM, BRCA1, BRCA2, BRIP1, CCNH, CDK7, CETN2, CHAF1A, CHEK1, CHEK2, CLK2, DCLRE1A, DCLRE1B, DCLRE1C, DDB1, DDB2, DMC1, DNA2, DNPH1, DNTT, DUT, EME1, EME2, ENDOV, ERCC1, ERCC2, ERCC3, ERCC4, ERCC5, ERCC6, ERCC8, EXO1, EXO5, FAAP100, FAAP20, FAAP24, FAN1, FANCA, FANCB, FANCC, FANCD2, FANCE, FANCF, FANCG, FANCI, FANCL, FANCM, FEN1, GEN1, GTF2E2, GTF2H1, GTF2H2, GTF2H3, GTF2H5, H2AX, HELQ, HERC2, HFM1, HLTF, HMCES, HUS1, LIG1, LIG3, LIG4, MAD2L2, MBD4, MGMT, MLH1, MLH3, MMS19, MNAT1, MPG, MPLKIP, MSH2, MSH3, MSH4, MSH6, MUS81, MUTYH, NABP2, NBN, NEIL1, NEIL2, NEIL3, NHEJ1, NTHL1, NUDT1, NUDT15, NUDT18, OGG1, PALB2, PARG, PARK7, PARP1, PARP2, PARP3, PARPBP, PAXIP1, PCNA, PDS5B, PER1, PMS1, PMS2, PNKP, POLA1, POLB, POLD1, POLD2, POLD3, POLD4, POLE, POLE2, POLE3, POLE4, POLG, POLH, POLI, POLK, POLL, POLM, POLN, POLQ, PRIMPOL, PRKDC, PRPF19, RAD1, RAD17, RAD18, RAD23A, RAD23B, RAD50, RAD51, RAD51B, RAD51C, RAD51D, RAD52, RAD54B, RAD54L, RAD9A, RBBP8, RDM1, RECQL, RECQL4, RECQL5, REV1, REV3L, RIF1, RMI1, RNF168, RNF4, RNF8, RPA1, RPA2, RPA3, RPA4, RRM2B, SEM1, SETMAR, SHLD1, SHLD2, SHPRH, SLX1A, SLX4, SMC5, SMC6, SMUG1, SPIDR, SPO11, SPRTN, SWI5, SWSAP1, TDG, TDP1, TDP2, TOP3A, TOPBP1, TP53, TP53BP1, TREX1, TREX2, UBE2A, UBE2B, UBE2N, UBE2T, UBE2V2, USP1, UVSSA, WDR48, WRN, XAB2, XPA, XPC, XRCC1, XRCC2, XRCC3, XRCC4, XRCC5, XRCC6, ZSWIM7

Column: 41467_2024_51229_MOESM6_ESM.xlsx-MYC_UP-ID_ENSEMBL
Genes (1166): AATF, ABCA3, ABCB1, ABCC4, ABCC5, ABCF2, ABCG2, ABHD6, ABT1, ACSL1, ACTBL2, ACTC1, ACTN2, ACTR5, ADAMTS17, ADAMTS8, ADARB1, ADAT2, ADCY8, ADCYAP1R1, ADGRA3, ADGRB1, ADM, ADPRH, ADRA2C, ADRB2, AFAP1L1, AFG2B, AGAP6, AGPAT5, AGXT2, AHI1, AIRIM, AK4, AKAP1, ALDH1A3, ALG1, ALKBH2, ALOX12B, ALOXE3, ALPK3, ALS2CL, AMER1, ANKEF1, ANKH, ANKRD13B, ANKRD2, ANKRD27, ANKRD34B, ANKRD39, ANKS6, AP1S3, APLN, ARC, ARFGEF3, ARHGAP20, ARHGAP22, ARHGAP6, ARHGDIB, ARHGEF16, ARID3B, ARID5A, ARK2C, ARL14, ARMC6, ARRB1, ARRB2, ARRDC2, ASB13, ASB9, ASCC2, ASIC2, ASPNAT, ATAD3A, ATAD3B, ATF3, ATP10D, ATP1A3, ATP6V1B1, ATP6V1C2, ATP6V1E2, ATXN7L2, AUNIP, AVPI1, AXIN1, B3GALNT1, B4GALT7, BAG1, BATF3, BCCIP, BCL2A1, BCS1L, BDH1, BEND3, BHLHA15, BIK, BLMH, BMP2, BMP6, BNIP3, BOC, BOP1, BRF1, BRI3BP, BRINP2, BYSL, BZW2, C10orf95, C12orf42, C19orf44, C4orf36, C7orf57, CA12, CA13, CA2, CA8, CACNB4, CAD, CALHM2, CALML4, CAMKK2, CAMKMT, CAMKV, CAPN15, CARMIL2, CARNMT1, CASKIN1, CAVIN2, CCDC136, CCDC138, CCDC181, CCDC3, CCDC59, CCDC78, CCDC85B, CCDC85C, CCDC86, CCL3, CCND2, CCNO, CCR4, CD163L1, CD1D, CD247, CD3D, CD55, CD83, CDC123, CDC42EP2, CDIN1, CDKL1, CDO1, CDX2, CEBPD, CENPP, CENPT, CENPV, CFAP157, CFAP263, CFAP45, CFAP58, CFAP97, CGREF1, CHAC2, CHCHD4, CHCHD6, CHCHD7, CHEK2, CHPT1, CHRNA9, CHST4, CINP, CIPC, CISH, CITED1, CLCN2, CLDN1, CLMN, CLPB, CLPP, CLUH, CMC1, CNKSR2, CNNM3, CNTN3, CNTNAP1, COA7, COL13A1, COL17A1, COL19A1, COQ10A, COQ8A, COX10, CPLX1, CR2, CRACR2A, CRYBG2, CSPG5, CSRP3, CT45A5, CTH, CTRL, CTU1, CTU2, CUBN, CUL1, CUTC, CXCR6, CYB5D1, CYP19A1, CYP1A1, CYP24A1, CYP2U1, CYP7B1, CYTH4, DACH2, DCAF12L1, DCAF4, DCAF4L1, DCC, DCLK3, DCT, DCTPP1, DCUN1D5, DDAH1, DDC, DDI2, DDIT3, DDN, DDX10, DDX28, DDX31, DDX51, DDX55, DEPDC7, DESI1, DFFB, DGAT2, DGKE, DHCR7, DHODH, DHRS13, DHX33, DHX34, DHX37, DIAPH2, DIMT1, DKK1, DKK2, DLAT, DLGAP1, DLL3, DMRT1, DNAAF2, DNAAF3, DNAH17, DNAH3, DNAJA3, DNAJC2, DNAJC6, DNPEP, DOC2A, DOCK9, DPF3, DPH1, DRG2, DTWD1, DTX4, DUS2, DUS3L, DUSP2, DUSP9, DYNC2H1, EBAG9, EBF3, EBNA1BP2, ECE2, ECHDC3, EDNRA, EEF1E1, EEF2K, EEF2KMT, EEPD1, EFNA5, EGLN3, EIF1AX, EIF2B3, EIF3J, ELMO3, ELOA, ELOF1, ELOVL6, ELP2, ENAM, ENKD1, ENTPD1, ENTR1, EPB41L4B, EPCAM, EPHA8, ERBB4, ERC2, EREG, ERG, ERICH1, ERVMER34-1, ESRRA, ESRRB, ETV4, EXOSC4, EXOSC5, EXOSC7, EXPH5, F12, FABP5, FAM107B, FAM117B, FAM124A, FAM184A, FAM185A, FAM216A, FAM234B, FAM241A, FAM53B, FAM81A, FAM86B1, FARSA, FASTKD1, FASTKD3, FASTKD4, FBXL22, FBXL6, FBXO31, FBXO41, FBXO45, FBXW9, FCRLB, FEM1A, FERMT1, FEZ1, FGF21, FHIP1A, FKBP5, FLVCR1, FNDC8, FOXA3, FRAT2, FRMD3, FSAF1, FUT1, FXN, FYCO1, FZD4, FZD5, FZD8, G0S2, GABRA5, GABRB2, GALNT14, GALNT18, GAP43, GAPDHS, GAR1, GAREM2, GARNL3, GCAT, GCDH, GCFC2, GCH1, GDF15, GEMIN4, GEMIN5, GEMIN7, GFM1, GFOD1, GJB3, GLOD4, GLRX2, GMDS, GNB1L, GNL2, GNPDA1, GNPNAT1, GOLGA8A, GPAT3, GPATCH4, GPD1L, GPR12, GPR156, GPR157, GPR26, GPR27, GPR3, GPR45, GPR63, GPRC5B, GRB14, GRIA4, GRIP2, GRPEL1, GRWD1, GSG1, GTPBP3, GTPBP4, GYG1, HAGHL, HCCS, HDHD5, HEATR1, HES7, HIP1R, HK2, HMGCS1, HOMER1, HOXA3, HOXC8, HPCAL1, HPCAL4, HRG, HRNR, HS6ST3, HSPA12A, HSPA12B, HSPA6, HSPB3, HSPBAP1, HTR3A, HYAL3, ICOSLG, IDH3A, IFIT5, IFRD2, IFT56, IFT57, IGDCC3, IGHMBP2, IGSF9, IL12A, IL17D, IL18R1, IL1R2, IL24, IL32, IL33R, IL6R, IMMP2L, IMP4, IMPDH1, INHBE, INO80C, INPP5D, INSC, INSL4, IPPK, IRF8, IRX6, ISCA1, ISG20, ISM2, ITGAM, ITPR1, ITPRIPL2, IVL, JAKMIP1, JMY, JPH1, KAT2A, KATNB1, KATNBL1, KAZN, KBTBD11, KBTBD6, KBTBD8, KCNA3, KCNA4, KCNAB2, KCNC1, KCNC3, KCNC4, KCNG3, KCNK3, KCNK5, KCNQ2, KCNQ3, KCNQ5, KCNT1, KCNV1, KCTD12, KCTD8, KDM2B, KHK, KIF1A, KIF9, KLF15, KLF16, KLHL18, KLHL21, KLHL31, KLHL8, KRI1, KRT34, KRTAP2-3, L3HYPDH, LAMC3, LARGE2, LARP1B, LARP4, LDLRAD3, LETM1, LGI2, LIN28B, LINGO1, LINGO2, LONP1, LPIN2, LPL, LRFN1, LRRC38, LRRC8D, LRRC8E, LRRK1, LRRN4, LSM10, LTBR, LY6K, LYAR, LYN, LYSMD2, MACIR, MACROD1, MAK16, MANEAL, MAOA, MAP2K3, MAP3K21, MAP3K5, MAP6D1, MARCO, MARS2, MAST2, MATK, MBLAC2, MCAT, MCIDAS, MCOLN2, MCRIP2, MDN1, MEN1, MET, METTL8, MIDEAS, MIPEP, MIX23, MLC1, MLF1, MLKL, MLLT1, MMP17, MOB3B, MOB3C, MOK, MON1A, MPI, MPP3, MPV17L2, MRAS, MRM1, MRM3, MRPL2, MRPL34, MRPL36, MRPL4, MRPS12, MRPS17, MRPS2, MRPS25, MRPS26, MRPS31, MRPS6, MRRF, MRTO4, MSTO1, MSX1, MTARC1, MTFMT, MTFR1, MTIF2, MTLN, MTRR, MTSS1, MTSS2, MYBBP1A, MYH15, MYO1E, MYO1G, MYO7B, MYPN, N4BP3, NAA20, NAA25, NAA80, NAF1, NALF2, NAMPT, NANS, NAT10, NBEAL2, NCBP2AS2, NCDN, NCLN, NCR3LG1, NDUFAF2, NDUFAF4, NDUFAF7, NECTIN4, NELFA, NELL2, NETO1, NEURL1, NEURL4, NFKB2, NIP7, NIPAL4, NKD2, NKX2-5, NLE1, NLRC5, NMD3, NOAZFP, NOB1, NOC2L, NOC3L, NOC4L, NOL6, NOL8, NOLC1, NOM1, NOP14, NOP16, NOP2, NOPCHAP1, NOS2, NOS3, NOXO1, NPPB, NR0B1, NR1D1, NR1I2, NSMF, NSUN5, NT5C3A, NT5M, NTHL1, NTRK2, NUDCD1, NUDT11, NUDT19, NUFIP1, NUP62CL, NXT1, OLIG2, OLR1, OPRL1, ORAI1, OSBPL1A, OSBPL6, OTUD6B, OXCT1, OXNAD1, OXSM, P2RX5, P2RY1, PACRGL, PALB2, PALD1, PAQR5, PAQR7, PCID2, PCOLCE2, PDCD11, PDCD2, PDCD2L, PDE1B, PDE3B, PDE4D, PDGFD, PDIA5, PDK1, PDP2, PDSS1, PDZRN3, PEG3, PEX11A, PEX5, PFAS, PGAP4, PHAF1, PHKA1, PHLDA2, PHLPP1, PICK1, PIGL, PIK3AP1, PINX1, PISD, PITPNC1, PITRM1, PITX1, PKMYT1, PKP3, PLA2G12A, PLA2G4A, PLAAT1, PLB1, PLCL2, PLEKHA1, PLEKHB2, PLEKHG4, PLK3, PLS1, PM20D2, PMM2, PMPCA, PNO1, PNP, PNPLA7, PNPT1, PODXL2, POLG2, POLR1B, POLR1C, POLR1F, POLR1G, POLR2H, POLR3G, POLR3K, POLRMT, PPARG, PPARGC1B, PPAT, PPFIA2, PPID, PPIF, PPL, PPM1J, PPP1R14C, PPP1R16B, PRADC1, PRELID3A, PREX2, PRICKLE3, PRKAR2B, PRMT5, PROSER2, PRPF19, PRPF4, PRR5, PRRT4, PRRX1, PRRX2, PRTG, PRUNE2, PSD4, PSG11, PSG4, PSG9, PSMB10, PSMG1, PSMG4, PTCD2, PTCD3, PTDSS1, PTDSS2, PTGS1, PTPRR, PTPRU, PTRH2, PTX3, PUM3, PUS1, PUS7, PVR, PWP1, PWP2, PWWP2B, PXK, PYGL, QDPR, QRFPR, QSOX2, RAB20, RAB38, RAB39B, RAB3A, RAB3IL1, RAP1GAP2, RAPGEF5, RASD2, RASGRP2, RASL10B, RASL11A, RBBP8, RBFOX3, RBM18, RBM28, RDH13, RELB, RELL2, RELT, REXO4, RFESD, RGS14, RGS16, RGS2, RGS7, RGS9BP, RHBDF2, RHOF, RHOV, RHPN2, RIMS4, RIN1, RINL, RIOK1, RIOX2, RIPPLY2, RITA1, RLIG1, RNASEH1, RNF126, RNF138, RNF149, ROR2, ROS1, RP9, RPA4, RPF2, RPIA, RPP38, RPP40, RPRML, RPTOR, RPUSD1, RPUSD2, RPUSD4, RRAD, RRP1, RRP12, RRP15, RRP1B, RRP8, RRP9, RTN4RL1, RUVBL1, RXYLT1, RYR2, SACK1B, SACK1G, SAMD5, SCARB1, SCARF2, SCEL, SCIN, SCN4A, SCO1, SCRT1, SDAD1, SDHAF1, SDHAF3, SEMA3G, SEMA5A, SERINC5, SERPINB2, SERPINB7, SESN2, SETD6, SFRP1, SFXN4, SGTA, SH2B2, SH3BGRL2, SH3GL3, SH3RF3, SHANK3, SHISAL2B, SHQ1, SHROOM1, SIK1, SINHCAF, SIPA1L3, SIX2, SLA, SLC16A1, SLC16A10, SLC16A7, SLC19A1, SLC19A2, SLC1A6, SLC24A4, SLC25A15, SLC25A19, SLC25A22, SLC25A32, SLC25A33, SLC25A4, SLC27A2, SLC27A4, SLC27A5, SLC29A1, SLC29A2, SLC29A3, SLC30A3, SLC35C1, SLC35E4, SLC35G1, SLC38A4, SLC39A4, SLC39A6, SLC39A8, SLC43A2, SLC43A3, SLC46A1, SLC5A10, SLC5A4, SLC5A6, SLC6A11, SLC6A15, SLC6A8, SLC7A2, SLC7A6, SLC8A1, SLC9B2, SLCO4A1, SLCO5A1, SLITRK4, SLX9, SMKR1, SMN2, SMPD2, SNAPC4, SOAT2, SORD, SOWAHC, SPACA7, SPATA13, SPHK1, SPNS2, SPOUT1, SPR, SPTBN2, SPX, SRPRB, SSBP4, SSUH2, ST3GAL4, ST6GALNAC2, STARD9, STBD1, STC2, STEAP1, STK10, STK26, STK31, STOM, STX1A, STYX, SUGCT, SUPV3L1, SURF2, SYBU, SYNGR2, SYPL2, SYT12, SYT13, SYT16, SYT7, SYTL3, TAF4B, TAL1, TARBP1, TARS3, TATDN2, TBC1D14, TBC1D24, TBC1D30, TBC1D4, TBC1D8, TCOF1, TEAD4, TEDC2, TERT, TEX2, TEX29, TFAP4, TFB1M, TFB2M, TFEC, TFR2, TFRC, TGM4, THEM4, THOP1, THSD1, THSD4, THSD7B, TICAM1, TIGD4, TIMCC, TIMM17A, TIMM21, TIMM44, TIMM8A, TIPARP, TIPIN, TLCD1, TLCD3A, TMEM158, TMEM161A, TMEM177, TMEM184A, TMEM201, TMEM243, TMEM33, TMEM38A, TMEM38B, TMEM51, TMEM52, TMEM63C, TMEM64, TMEM70, TNF, TNFRSF8, TOMM40L, TOP1MT, TPD52, TPD52L1, TPRN, TRABD, TRAF1, TRAF3, TRAP1, TRIAP1, TRIB1, TRIB3, TRIM14, TRIM35, TRIM36, TRIM47, TRIM58, TRIM7, TRIM9, TRIT1, TRMT44, TRMT6, TRMT61A, TRMU, TRNT1, TRPA1, TRPV2, TSEN2, TSEN54, TSHR, TSPAN33, TSPAN4, TSPAN7, TSPO, TSR1, TTC27, TTLL12, TTLL2, TTLL4, TTYH2, TUB, TUBAL3, TUBGCP4, TWIST2, TWNK, TXLNG, TXNIP, TYSND1, TYW1B, UAP1, UBALD1, UBE3D, UBIAD1, UCK2, UGT8, ULBP3, UMPS, UQCC1, UQCC4, URB1, URB2, USP36, UTP15, UTP20, UTP3, UTP4, VAV1, VEGFA, VPS13A, VSTM1, VXN, WDCP, WDR12, WDR3, WDR35, WDR36, WDR4, WDR74, WNT10B, WSCD1, WT1, WWC1, XIRP1, XIRP2, XK, XPO5, XPO6, YARS2, YDJC, YRDC, ZC3H12C, ZC3H8, ZDHHC23, ZDHHC9, ZFP82, ZFYVE27, ZMPSTE24, ZMYND19, ZNF114, ZNF165, ZNF23, ZNF239, ZNF283, ZNF284, ZNF30, ZNF324, ZNF324B, ZNF343, ZNF37A, ZNF404, ZNF485, ZNF512B, ZNF550, ZNF566, ZNF57, ZNF582, ZNF583, ZNF584, ZNF589, ZNF593, ZNF598, ZNF607, ZNF614, ZNF692, ZNF695, ZNF704, ZNF74, ZNF749, ZNF804A, ZNF835, ZNG1C, ZNHIT2, ZNHIT6, ZPR1
